Gene lists read by software from the paper's tables and supplementary files (Rummagene). Names were converted to human gene symbols, whatever the organism studied; row order is not kept.

Genes (8): PDCD1, CTLA4, IFNG, IL2, HAVCR2, LAG3, TGFB1, CD274
Column: pone.0231003.s007.docx-0-Table_S1_Univariable_Cox_regression_survival_analysis_in_HCC_patients
Caption: study, none of the markers was correlated with OS by univariate Cox regression analysis (**S1 Table**)  Univariable Cox regression survival analysis in HCC patients.(DOCX)  Click here for additional data file

Paper: PMC7117689
